Gene lists read by software from the paper's tables and supplementary files (Rummagene). Names were converted to human gene symbols, whatever the organism studied; row order is not kept.

Genes (24): CXCL8, CXCR2, IL10, IL12B, IL17A, IL17RD, IL18, IL19, IL1A, IL1B, IL1RAP, IL1RAPL1, IL1RN, IL20, IL22, IL22RA1, IL24, IL2RA, IL3, IL31RA, IL36G, IL36RN, IL38, IL6
Column: v1.xml-Table_2-Gene_Symbol

Paper: PMC3076632
